Paper: PMC6293073
Gene lists read by software from the paper's tables and supplementary files (Rummagene). Names were converted to human gene symbols, whatever the organism studied; row order is not kept.

Column: LSA-2018-00153_TableS3.xlsx-A_KD_Tr_1_3_genes-30_genes_upregulated_upon_knockdown_of_Tr_1_3
Genes (45): ACVR2A AKT3 BDNF C3orf80 CATSPERB CD244 CLEC2B CPED1 CPQ DEPTOR EPS15 FHL1 FNIP2 GBP5 GGTA1 GOLGB1 GPR155 GYPA HBE1 IPCEF1 ITGB1BP2 LXN MAML2 MICAL2 MYO6 NPR3 OR2AT4 PIGN PIK3CB PIK3IP1 PLAT PLXNC1 PPME1 PRKG1 PSMD10 PTCH1 RAB31 SERPINE2 SLC1A1 SLCO2B1 SUCNR1 TFPI TJP1 UCP2 VNN1

Column: LSA-2018-00153_TableS3.xlsx-B_KD_Tr_2_genes-155_genes_upregulated_upon_knockdown_of_Tr_2
Genes (221): AACS ABHD5 ACP3 ACTA2 ADA2 ADAM28 ADAM9 ADAMDEC1 ALCAM AMPD3 ANXA6 ARHGAP26 ATG4A ATP2B4 AZU1 B3GALT2 BCL2A1 BEX1 BIRC3 BTG2 C1orf162 CA8 CABP5 CAMK2D CAPN2 CARNMT1 CATSPERB CCL2 CD151 CD274 CD34 CHRM3 CLCN4 CLEC12A CLEC5A CMAS CMPK2 COX5A CPA3 CPQ CSF1R CSF3R CTSG CTSO CTSS CTSW CXCL11 CYB5A CYBB CYTL1 CYYR1 DCBLD2 DOK6 DUSP16 DYNLT3 EDA2R EFCAB13 EGFL6 ELANE EMILIN2 ENTHD1 EPS15 ETS1 FAM162A FAM171A1 FAS FBXL4 FGL2 FHL1 FNDC3B FNTB FZD6 GBP5 GDAP1 GFPT1 GGTA1 GJA5 GLIPR1 GP5 GRB2 GRIK4 GYPC HCK HLA-DPB1 HLA-DRA HSDL2 IFI30 IGSF6 IL6R IL7 INSIG2 IPCEF1 ITGAV ITGB1BP2 JUP KCNT2 KDR KPNA1 LACC1 LAIR1 LIN7A LRIG1 LRRC40 LRRK1 LY86 LYVE1 LYZ MAN1A1 MAPK6 MBOAT2 ME1 MED12L MERTK MFAP4 MFN1 MLLT3 MMP2 MNDA MPEG1 MS4A2 MS4A3 MS4A6A NAIP NAP1L3 NCF2 NEFH NFE2L3 NKAIN2 NKG7 NR5A2 NXPE3 OPN3 OTULINL P2RY2 P2RY8 PDE3B PDE8B PDGFD PIK3CB PLA2G7 PLAC8 PLCL2 PLD4 PLEC PLXNC1 PRAM1 PRKG1 PRR5L PRSS57 PRTN3 PVALB RAB31 RAB38 RAB39A RBPMS2 RHOBTB1 RMND5A RNASE2 RNASE3 RNASEL RPS6KA5 SAMD9L SAMHD1 SBF2 SCG3 SERPINB10 SESN3 SLAMF6 SLC17A7 SLC1A1 SLC7A1 SORL1 SPP1 SPX ST6GAL2 STXBP5L STYK1 SV2A SYP TAP1 TAS2R60 TASL TCF4 TECTA TFEC TGFBI THUMPD1 TIFAB TIMM8A TIMP2 TJP1 TLE4 TLR2 TLR4 TM4SF1 TMEFF2 TMEM45A TMEM65 TMEM71 TNFRSF1B TNFRSF9 TOM1L1 TRIM22 TTC27 TXK UBE2Q2 UBE2W UCP2 UNC13A VBP1 VCAN VPS25 VSIG4 VSTM1 VWA5A XYLT1 YBX3 ZFYVE21 ZMAT2 ZNF117 ZNF25

Column: LSA-2018-00153_TableS3.xlsx-C_KD_Tr_4_genes-66_genes_upregulated_upon_knockdown_of_Tr_4
Genes (186): ABCC1 ACSL4 ACVR2A AFF2 ALOX5AP ANKRD26 ANKRD28 ANXA1 APH1A APMAP ARHGEF6 ARL5B ARRDC4 ATP5MJ ATP6V1A B3GALT2 BLOC1S6 C12orf57 C5orf15 CA5B CABP5 CALU CARNMT1 CATSPERB CAV2 CAVIN1 CCNY CCRL2 CD151 CD44 CD53 CDYL2 CFAP210 CILK1 CLEC12A CLEC2B COBLL1 CPA3 CPQ CYSLTR1 DENND11 DERA DPP4 DYNLT3 DYNLT5 EEIG1 EGFL6 EIF5A2 EPB42 EPS15 ERMP1 EVI2B EXTL2 F11R FAM171A2 FAT4 FAXDC2 FBXO40 GALNT2 GAPT GLCE GLIPR1 GMFB GPR155 GPR65 GSAP HDC HIF1AN HLA-F HPGDS IFITM1 IL18R1 IL1RAP INPP5D IPCEF1 IREB2 ITGA4 KCNE1 KEL KITLG KLF12 KLHDC10 KPNA3 LAMP5 LAT2 LAX1 LGALS12 LITAF LOX LPCAT2 MACC1 MAP3K1 MAPK6 MICAL2 MMP1 MORC1 MPP7 MPPED2 MRTFB MS4A2 MT1X MYC MYL12B MYL9 NABP1 NDN NIPSNAP3B NKAIN2 NME8 NUFIP2 PALS1 PAPPA PAPSS2 PAQR5 PDE3B PGD PIGN PIK3C2B PIK3CB PLA2G12A PLD1 PLEKHA7 PLXND1 PPP3CA PRKG1 PROM1 PRRC2C PSAP PTPN11 PYROXD1 RALB RBMS3 RCAN1 RHOBTB3 RINT1 RPS6KA5 RRP1B RUNX1T1 S100A4 SCARB1 SECISBP2 SERINC1 SERPINB9 SERPINI1 SESN3 SIRPA SLC17A7 SLC26A2 SLC30A9 SLC35D1 SORL1 SPCS3 SPTA1 SPX SSH2 STK17B SWAP70 TARBP1 TBL1X TCEA1 TCP11L1 TGIF1 TIMM8A TMEM63B TMEM9B TMTC3 TNFSF10 TNFSF13B TNNT2 TRAF5 TRPS1 TSPAN5 UCP2 UHMK1 UXS1 VAT1 VDR VEPH1 VMA21 VNN1 VWA5A YES1 YWHAB ZNF521 ZNF711 ZNF721

Column: LSA-2018-00153_TableS3.xlsx-D_OE_Tr_2_genes-185_genes_upregulated_upon_overexpression_of_Tr_2
Genes (266): ACCSL ACTL6A ADA2 ADAM28 ADGRE2 AFF2 AGL AKR1B1 ALDH18A1 ALDH7A1 ALDH9A1 ANAPC1 ANK3 ANKRD36 ANXA5 ANXA6 APPL2 ATIC ATP1B1 ATP5MC1 ATP6V1B2 ATP8B4 AZU1 BLVRA BOLA3 BPI C12orf75 C1orf162 C20orf203 C3orf52 CACHD1 CCNA2 CCT2 CCT5 CD24 CD28 CD300A CD44 CD48 CD53 CD96 CDC20 CDC25A CDC45 CDC6 CDHR1 CDK2AP1 CEACAM8 CEMIP2 CENPW CEP15 CEP55 CFAP161 CFD CFH CHAMP1 CHORDC1 CLC CLEC12A CLEC5A CLSPN COA7 COL24A1 CSF2RB CSF3R CSTA CTPS1 CTSZ CXCL8 CYTL1 DEPDC1 DEPTOR DHFR DIAPH3 DPAGT1 DPP3 DTL E2F8 EBNA1BP2 ELANE ELOVL6 ENOX2 ESCO2 EVI2B EXO1 EXOSC8 FAM3C FANCD2 FARSB FBXO32 FCGR2A FHL1 FILIP1L FLT3 FNDC3B GCKR GINS1 GJA5 GLIPR1 GNPNAT1 GPR141 GPR155 GRAMD2B GYPA GYPB H2BC14 H3C2 HBE1 HJURP HK2 HLA-DPA1 HLA-DPB1 HSPA4L HSPA5 HSPA8 HYOU1 ICAM3 IFI30 IL3RA INSR ITGAL ITGB2 JAML KBTBD8 KIF23 LAIR1 LAPTM4B LGALS3BP LHFPL6 LIMA1 LIN28B LRRC39 LY86 LYVE1 MANSC1 MAP1B MAP7D2 MCM10 MCM8 ME1 MEST MFAP4 MFN2 MGAT4A MITF MMP2 MPO MRTO4 MS4A3 MS4A6A MT2A MTCH2 MTHFD1 MYB MYBL2 MYCN MYO1G NAIP NCAPG NCAPG2 NCAPH NCF2 NDRG1 NDUFA9 NDUFAF4 NEO1 NHP2 NR5A2 NT5DC2 NUP188 OSBP2 OXCT1 P2RY13 P2RY8 PAICS PBK PCNA PDIA4 PDIA6 PGM3 PI4K2A PIGW PIK3R3 PIM1 PIM2 PKHD1L1 PLAC8 PLEKHA2 PLK1 PLOD2 PLS3 POLQ PPFIBP1 PPIL1 PREX1 PROM1 PRSS57 PRTN3 PSD3 RAB31 RAB3C RAN RANBP1 RFC4 RHAG RNASE2 RNASE3 RRM2 RSAD2 RTN1 RUVBL1 S100A8 SDF2L1 SEC11C SELENOW SERPINB10 SFXN2 SIGMAR1 SLC10A7 SLC16A10 SLC16A7 SLC31A1 SLC35B4 SLC38A5 SLC40A1 SLCO2B1 SLIRP SOCS3 SORL1 SPC25 SPIRE1 SRD5A3 SRM SUV39H1 TARP TENT5A TEX9 TIMM17A TIMP2 TJP1 TNFRSF21 TRAP1 TSPAN13 TTLL7 TTYH3 TUBB TUBB4B TUBG1 TXNIP TYMS UBE2T UTP20 UTP4 VARS1 VDR VEPH1 VLDLR VWF ZBTB20 ZFP36L2 ZFPM2 ZNF346 ZNF737 ZNF90 ZNF93 ZWINT

Column: LSA-2018-00153_TableS1.xlsx-A_KD_Tr_1_3_DNAm-Unnamed_1
Genes (213): AAK1 ABLIM1 ACSF3 ADAM28 ADGRL1 ADORA2A AEN AFF1 AGPAT2 AHDC1 ANK1 ANKS1A APBB1IP AQP1 ARHGAP26 ARID3A ASAP1 ATP10A ATP11B ATR B3GNT8 BCAR3 BCOR C10orf105 CABLES1 CAPG CARD11 CBFA2T3 CBX2 CBX4 CCDC33 CCND1 CD34 CD59 CD79A CDCP1 CEBPE CFD CHCHD6 CHD7 CLDN15 CLEC4A CLNK CRHBP CSF3R CTBP2 CTSZ CYTH1 CYTIP DDAH2 DEDD2 DENND3 DMTN DNAJC17 DOCK3 DUSP5 E2F3 EPSTI1 ERI3 ESAM ETS1 ETV6 EXD3 EXOC2 FBXL18 FBXW11 FCHO1 FIBCD1 FLT3 FNBP1 FOXD2 FRMD4B GALNT18 GALNT2 GAPT GAS7 GBP4 GCFC2 GCSAM GIMAP7 GPSM1 GPX2 GRAMD4 GRK6 GRM7 HDAC4 HDAC7 HOXA10 HSH2D IFFO2 IFT38 IKZF2 IL6R INPP5A IQSEC2 ISCU ITGB2 ITM2C ITPKB JARID2 KCNAB2 KCNK9 KCNQ1 KDM4B KIAA0513 KLHL26 LAG3 LCK LCOR LFNG LGALS9 LINGO3 LMAN2 LPIN1 LRIG1 LRP5 LY6K LYSMD2 MAFK MAP2K1 MCC MCF2L METTL22 MFAP4 MROH6 MSI2 NAP1L4 NEK7 NHSL1 NME7 NOL4L NOTCH1 NPR3 PACS2 PDE4B PDLIM2 PDZRN4 PFDN1 PFKFB4 PIEZO2 PLD4 POLQ PPFIBP2 PRDM8 PRKAR1B PROSER2 PRR5L PRRT1 PSAT1 PSTPIP2 PTK2 PTPRCAP PWWP2B RAC1 RAI1 RARB RASA3 RCBTB2 RERE RGL2 RPH3AL RPS6KA1 RPTOR SAMD14 SEMA6A SH2D7 SH3TC1 SIK3 SLC20A2 SLC35F2 SLC43A1 SLC66A1 SLC75A1 SMAD7 SOAT2 SPTBN1 SUSD6 SYMPK SYNJ2 SYNPR TANC1 TAP1 TBC1D16 TCF15 TFR2 TGFA TLCD3A TLK1 TM2D3 TMC8 TNFRSF13C TNFRSF1A TNFSF4 TNRC18 TNS3 TOP1MT TOR4A TRABD TRAF3 TRAM2 TRIM39 TRIM47 UBXN11 UNC5B UROS VAMP5 WDTC1 WIPI2 WNT5B WWC1 XXYLT1 ZHX2 ZNFX1
